Paper: PMC3794937
Source: Rummagene, which extracts columns of genes from supplementary tables. Genes are given as human symbols even where the study used another organism, and not in the table's order.

Column: pone.0076360.s001.xls-Sheet1-Supplemental_Table_S1_List_of_292_candidate_genes_shortlisted_for_exome_sequencing_studies
Caption: A total of 292 genes comprising 4,041 exons were selected for the sequencing studies (**Table S1**)  List of 292 candidate genes shortlisted for exome sequencing studies in the patient with VUR and proteinuria.(XLS)  Click here for additional data file
Genes (291): AQP11, MYH2, ADD1, FGF9, NOTCH2, HOXA11, MAL, TSC2, HELLS, FREM1, BCAT2, ITGB1, AGER, CEP290, JAG1, LEF1, SULF1, IFT20, WNT4, HES1, FGF10, NFATC1, PTPRO, MPV17, AGTR2, GATA3, LRP4, GPC3, PKD2, ALMS1, PKD1, SIX2, ARID5B, MYCN, KCP, SLC3A1, BMP7, DPF3, ILF3, PAX8, CDKN1C, AGXT, SPRY2, ZNF219, COL4A3, CCND1, CTNNBIP1, NOS3, TIPARP, GAB1, NPHP3, ACVR2B, SPRY1, HCN3, CRLF1, PLCE1, BMP5, AQP2, CTNNB1, ITGA8, DLL1, MYH9, WT1, DCN, FGF8, HNF1A, TLX1, MMP14, G6PC1, MAPK8, FAS, FOXD1, SOX9, POU3F3, GATA2, CXCR4, INF2, NRTN, OSR1, HPS1, SGPL1, BCL2, PTGIS, GLCE, DRD1, CA2, COL4A4, KDR, FMN1, HOXB7, HIF1A, ABCA7, HNF1B, PPARG, SLIT3, XYLT2, IHH, TSC1, AGT, WNT7B, MTM1, LMX1B, CYS1, HOXD9, TNS2, NOS1, XPNPEP3, NCAPH, CRP, SPRY4, LAMC1, IQCB1, DICER1, PTK7, YY1, FJX1, RET, SDC2, ASIP, SOD2, BRPF1, FLCN, EMX2, RPGRIP1L, GLIS2, ID2, VEGFA, SALL4, FGF7, ERAP1, PSAP, SNRPD3, PLXNB1, MEOX1, HOXA10, MTHFR, REN, FYN, GSK3B, TNS1, EGFR, NFATC2, APOE, ARG2, FZD7, HP, VSX2, GAB2, UPK3B, AGTRAP, SALL2, AXIN2, KIRREL1, SCGB1A1, CDH11, WWTR1, CD2AP, EPO, UPK1A, FZD1, PDGFB, CCNB1, UPK3A, LAMA5, BDKRB2, WNT11, RANGAP1, ETV4, EPAS1, TP53, ETV5, APRT, ILK, GCDH, NCK1, PTPRS, FZD2, PTPRF, LIN7C, FGFR1, BICC1, E2F8, NFIA, ANOS1, GDF11, CDH6, SMAD4, HOXC5, GDNF, SERPINE1, PPP3CB, PDS5B, TCF21, NPHP1, MYB, EGF, UPK1B, PPP3CA, KIF3A, HS2ST1, MTHFS, NFAT5, FOXC2, RXRB, GRK4, MMP9, LOXL1, ADRA1A, BAG6, FAIM2, LHX1, SLIT2, SPRED2, UPK2, BMP4, TBX18, GREM1, GNAS, WNT9B, BBX, OFD1, EPHA3, HOXC11, NPHP4, ADRA1B, PTEN, SLC37A4, HES5, FAT4, AGTR1, CDC73, HOXD11, ARL3, TGFB1, CUX1, TLE4, RARG, NEK8, FOXC1, KIF3B, ROBO2, FGFR2, PDGFRA, SIX1, PTGS2, RARB, NOTCH1, PDS5A, HMOX1, HOXD10, DUSP6, GFRA1, COL4A5, IGF2R, ECT2, NTRK2, STAT3, TSHZ3, MEIS2, FRAS1, VDR, HSD11B2, INVS, PAXIP1, ARHGDIA, BMPR1A, PTPRD, CITED1, PKHD1, NPHS2, RARA, IFT88, SHH, BMPER, DLG1, LGR4, SALL1, TFAP2A, SULF2, EYA1, PAX2, GRIP1, YES1, NPHS1, ACTN4, MET, PCSK5, CDH4, NPNT, CRIM1, ACE

Column: pone.0076360.s003.xlsx-Sheet1-Supplemental_Table_S3_List_of_19_candidate_genes_shortlisted_for_custom_multiindexed_exome_sequencing
Caption: targeted exome capture and NGS was done on a set of 19 genes (Supplemental **Table S3**)  List of 19 candidate genes shortlisted for custom multiindexed exome sequencing.able.(XLSX)  Click here for additional data file
Genes (19): LAMB2, LAMA5, TRPV5, PLCE1, ITGA1, COL4A3, COL4A5, TRPV6, WT1, MYH9, APOL1, NPHS2, CD2AP, VEGFA, COL4A4, APOE, TRPV1, ACTN4, NPHS1
